Paper: PMC3728595 (part 3 of 4)
Gene lists read by software from the paper's tables and supplementary files (Rummagene). Names were converted to human gene symbols, whatever the organism studied; row order is not kept.

Column: srep02327-s1.pdf-27-VDR
Caption: Supplementary InformationSupplementary Information
Genes (70): ABCB1 CHMP1B SYTL1 RNF135 GPR137B PPP1R14A ZNF33A PCNX2 CEP97 CAST PACSIN2 INTS9 AQP3 UCHL1 SNED1 ZNF737 NUF2 CDK5RAP2 ZNF512 WRNIP1 L3HYPDH SOX12 PDCL3 UBXN1 PRDX1 UBE2E1 NBEAL2 GCA MBNL3 NUAK2 ARF1 GOLPH3 PSMD11 KCP GSTM2 CERK DELE1 ZNF593 ZYX DCLRE1A ATPAF1 CYP2U1 DENND1C FBRSL1 ARHGEF6 ATP6AP2 RECK PGAP3 CLCF1 GRAP2 MED23 EIF2AK2 SSBP2 EZH2 FYRD1 COX6B1 RELT KLF8 SLAIN2 POMP LGALS9 CXXC5 CHMP7 TRIM56 TPP2 ZNF395 GATAD1 SELL PCGF3 FGFR1

Column: srep02327-s1.pdf-27-ZBTB1
Caption: Supplementary InformationSupplementary Information
Genes (75): GAPT CSTB ZNF721 CD99L2 GSPT1 ZNF808 PLXNA3 MAPRE2 LRRC8C MAT2A BBX ZNF318 GAPDH USPL1 SCAF11 NPHP1 SDK2 ANKS6 PTPRF WDR5B CDC14A SIK2 IKBIP FAM117A PSMD8 MIB2 EIF2AK4 ENC1 ROMO1 MMACHC TSPYL4 MINPP1 ZNF333 KIN DPPA4 NUFIP2 NEK6 XPOT SDHA RBM3 KCNIP2 UFD1 ZNF274 PIK3AP1 FAH ETFA ARHGAP17 CCR9 SNX13 FCGR2B AP1S2 YLPM1 YIPF3 CCT8 ABCB4 LYST RALGPS2 SKAP2 CYBA NAA35 THAP2 SPN RELCH ZNF875 POMP CASK IGSF8 PASK MINAR1 STX6 ZYG11A ALOX5 SGSH SEMA3G PEA15

Column: srep02327-s1.pdf-27-MRPL47
Caption: Supplementary InformationSupplementary Information
Genes (76): C21orf91 WWP2 TCF7 MOSMO DICER1 BTBD7 BZW1 IFI44 SRSF6 RPUSD1 ABCA7 TLK1 SELENOI ELOC PPP1CB ETAA1 THAP2 RANGAP1 LMNB2 PIEZO1 TRMT1 MRPL4 ETNK1 YTHDC1 PTBP3 PKN3 SRM SGTA CUL3 GOLPH3L NOL8 PCGF5 IFIT3 PPP1CC HPCAL1 RFX1 KAT2B CIC LIG4 SMYD2 GMEB2 FHIP2B SLC67A1 HELZ2 CHIC1 TBC1D10B MAPK9 CCDC85B MTX3 TMEM161A CILK1 ANKHD1 ACO2 SEC63 PTPN23 NFKBIB SLC25A17 AP1S3 FEZ2 PDS5B PIK3CA RPAP2 IFI44L FZR1 RB1CC1 MAGOHB C3orf38 SLC5A3 AAAS ACAP2 MDM2 CPTP ANK3 MAP7D1 ATP6V1A ALKBH4

Column: srep02327-s1.pdf-28-CLK2
Caption: Supplementary InformationSupplementary Information
Genes (74): WDR82 LRATD2 PEAK1 FHIP1B DCAF15 HNRNPH3 MED22 REC8 SDF4 TRIM33 ZBTB18 B3GNT7 ARRB2 NEMF NICN1 POLR3GL GCN1 CTC1 ZFP28 HSD17B10 INF2 KAT8 IFNGR1 ASAH1 WASF2 SIX5 CD72 ATG5 YPEL3 CEP135 TBC1D1 KAT6A WDR47 PRDM2 IARS1 BZW1 BRD4 STAT5A TMEM259 COX6C RPS6KA2 CTSH ZNF70 ZNF594 EDEM3 SLC3A2 CUL9 NRF1 DENND6B EEIG1 WNT4 RANBP10 SYPL1 SETD2 TREML2 NDUFAF5 LRRC8C PHF11 BACH2 DENND5A WDR5B PINK1 ADAT2 OGA FAM111A RGL2 FAM110A KDSR ZNF816 STK11IP ELOVL5 NSUN5 PBX2 YJU2B

Column: srep02327-s1.pdf-28-GAS6
Caption: Supplementary InformationSupplementary Information
Genes (75): RSBN1 ANKRD26 TMEM80 KDM4B FBXL5 RFT1 SNRPG ZNF84 ANO6 ZNF550 TCTN1 SYNM BLZF1 FAM111A OSGEP BAK1 MPV17L2 ACAT1 NDUFA8 SLC46A3 TANC2 ADD2 TXN CYB5R3 STRADB DPM2 AMN1 PHF1 STARD9 EMC1 ZNF23 MMP17 SLC35C1 FAM174C ZNF468 EAF2 AGO4 ZBTB43 IPO11 LMNA PTGS1 HIC2 ICAM4 ZNF471 BCL9L DPH5 AHCYL2 KIF3C GOPC EPC1 C2orf68 TNFRSF10B ANKRD37 OBI1 MTURN RIN3 TRAPPC14 PTPRS UFC1 ZNF558 CDC34 FLYWCH1 LY6E HSD17B11 MTFP1 PDCD6IP ZNF343 CD82 IKBKB UPP1 MYLIP CTBS BEX2 PFKFB2 ZNF138

Column: srep02327-s1.pdf-28-MBTD1
Caption: Supplementary InformationSupplementary Information
Genes (55): PARD6A CHAD CORO7 USP19 TRAPPC5 KRCC1 SCYL2 BBIP1 DYNLL1 IMPA1 WASHC5 MFGE8 CTSD PITPNM1 ELL TPGS1 CPEB3 BRCA2 GLI4 PCYT2 TFR2 RO60 CD82 RNF138 CEP350 IBTK GOPC ARSA LIPE PGGHG ZDHHC8 FERMT3 L3MBTL3 PSEN1 CCDC59 DENND1B GNA12 KANK3 SNAP23 SLC12A7 XPO4 SLC39A8 ZER1 BRCC3 SH3GLB1 CDC73 IRAK1 PSMB10 SEC61B DDX11 TRMT13 CBFB LRRC40 SLC25A42 AZI2

Column: srep02327-s1.pdf-29-TXNRD1
Caption: Supplementary InformationSupplementary Information
Genes (75): CAMK2D AIFM1 CCDC85B C2orf68 B4GALT1 PRR13 PAN2 WDR11 GTF2A1 DCPH1 LIMS2 HEATR5B SLC25A4 WWC3 ASRGL1 CAPN3 CCDC9 PTPRCAP ZNF493 ZFP3 ATP5PD SCAF11 NENF GOLIM4 DDX6 ICE2 STING1 EIF2A TFDP2 SH3BP2 EMG1 TP73 VASP SKA3 NHERF1 BRD3 SMURF1 DNMBP RXRB RPS6KA3 SLC31A1 TBC1D5 ELL3 CCNG2 RFX7 KIFAP3 PDLIM2 MAP3K11 CNR2 LAMP5 NDUFS1 PGLS SH2D3A SCN3A SH3YL1 MTERF4 ZNF420 PATL2 LIG4 ATAT1 TMEM33 MIXL1 MAML1 SSH2 TSPAN13 MRPS25 KIF13B PDCD6IP IQCN LRPPRC NR1H2 POLRMT MAGEE1 APLP2 ZNF138

Column: srep02327-s1.pdf-29-IFT74
Caption: Supplementary InformationSupplementary Information
Genes (71): CFAP44 ADI1 MCOLN2 PRPS2 ZXDB CREBBP ARSB CLIP2 COX6A1 ZBTB39 RNF144B ZNF836 MPEG1 NOM1 ZNF528 ZSWIM7 MBTD1 QRSL1 ZNF512 IL24 LCN10 GGA3 ESR1 MAP3K14 LGALS8 MAPK3 RWDD3 NDUFS3 EYA3 ZNF358 APH1B ZNF706 GCA STAT4 ZNF362 MCL1 ZFP90 CDK19 ZFAT PAWR AXIN1 SLC12A7 HHEX GLRX5 FCER2 FANCD2 GGH PCNX2 IFI27L2 C11orf21 VPS35L SYNPO ZNF510 ATXN7L1 DCLRE1C MYH3 FADS3 RHOC GNG11 DUSP3 NR3C1 MYO1E CTSC TRIM69 ZNF783 SNX18 NDUFS2 PSMD14 C22orf39 CD24 ZMIZ2

Column: srep02327-s1.pdf-30-KIAA0494
Caption: Supplementary InformationSupplementary Information
Genes (47): MYL6 EMC1 MED29 EIF4A2 PFKL SFT2D3 AGO4 LINGO3 SGSH UFD1 ANAPC5 ZER1 CD6 PPA1 SHISAL2A ANKMY1 SELENON SH3BGRL3 NBPF9 PGGHG RAB29 ABHD17B ORAI1 SLC25A46 PSMA1 MAX KCTD1 POLD4 ZC3H4 ZNF701 CLPTM1 GBF1 SNN RPS19BP1 CHD6 PAQR8 KDM3B FIG4 MBLAC2 SLC2A6 PABIR2 TBC1D19 HGSNAT TRIM68 SEPHS1 BLOC1S4 SMC4

Column: srep02327-s1.pdf-30-ABTB1
Caption: Supplementary InformationSupplementary Information
Genes (46): SAMD4A ANKRD46 ERH SUCLA2 STARD8 CD63 CLYBL KLF9 TUFM COX8A ZDHHC14 PSMC1 NENF YPEL2 FBLN2 TP63 CTC1 REXO2 PSMB3 CINP CD151 DSP TMEM260 PPFIBP1 ARHGAP31 MYL6B RTCA AUTS2 RRP36 P2RX4 MRPS18A GIPR FCGBP GFUS FZD3 ZNF229 THAP12 ERO1A BPGM TBC1D4 EIF2B3 SIAH2 VEGFB SERPINF1 PRNP FHIP2B

Column: srep02327-s1.pdf-31-DCAF17
Caption: Supplementary InformationSupplementary Information
Genes (23): CORO1A NAP1L1 PCCA ZKSCAN7 LMO4 CLPX SDK2 TRIM14 BRD10 ZNF107 UHMK1 IKBKB WHAMM D2HGDH PHF1 ANO9 TCEA2 TP53I13 OFD1 LTO1 INTS2 RBM12B NAAA

Column: srep02327-s1.pdf-31-TRADD
Caption: Supplementary InformationSupplementary Information
Genes (21): RLIM ZNF507 IFITM1 SLA NETO1 FNDC11 OXCT2 TXNDC12 GALE CCNG2 ARHGAP18 CASP2 MRPL3 CSNK1G2 NDUFAF7 MET SRGAP3 GBP4 TUBE1 TMEM156 ZNF382

Column: srep02327-s1.pdf-32-PEX5
Caption: Supplementary InformationSupplementary Information
Genes (5): CD200 FGD4 COQ5 MTA1 RALGPS1

Column: srep02327-s1.pdf-33-C3orf47
Caption: Supplementary InformationSupplementary Information
Genes (69): HMMR UBE2V2 CNN2 NAA50 SRSF5 FYN RAB27A HMOX1 LPGAT1 LY86 PKIG XYLT1 SIAE PARP2 RMC1 IL7 PRPF3 FOXK1 OSBP ZC3H12D KCTD7 C6orf120 PRMT2 DPM2 HECTD4 HIBCH RHOH ARHGAP24 ABCD2 POLG PEBP1 PLCD1 SCYL1 ASCC3 ICAM3 CENPF RHOC CRLS1 FNBP4 CXCR3 ITGB2 UNC93B1 RBAK LLGL1 ATP5F1C TTYH3 GTF3C6 SRXN1 ING4 KIFC2 TTC14 UQCRQ UQCRFS1 ITPR3 MIIP CINP TANC2 ZFC3H1 TBC1D7 NDUFA13 FASTKD1 HPS1 MAML2 ABCB9 ATP6V1D SLC29A2 GPR160 MS4A14 UBXN8

Column: srep02327-s1.pdf-33-TMEM126A
Caption: Supplementary InformationSupplementary Information
Genes (70): PSMD7 EIF3J BMAL2 ZNF789 AKAP11 UST EMC7 CDK13 FBXO11 HEXIM2 TFDP2 PARVG MYO6 SRSF10 CENPC RLF PSMA2 ZNF267 RHOQ GOT1 SLC25A22 SKP2 NPHP3 SERPINB1 SLC60A1 HIBCH SELENON UFM1 HGSNAT ATF1 ZNF829 TSLIG1 INO80 PPP4R1 EPSTI1 APLP2 EML2 COG6 FAM13B TET3 EPC2 USP53 KAT2A ANO9 KCNN4 STAP1 SYT17 OTUD7B INO80E KDM7A RPS27L CPD EMG1 ZNF681 BCAR3 SOBP TECPR2 LHFPL2 CWC22 SRRM2 TCTN3 DYRK1A OR13A1 RYK ZNF518A FH BTBD2 ITPRIPL2 BICRAL PSMA5

Column: srep02327-s1.pdf-35-ANAPC4
Caption: Supplementary InformationSupplementary Information
Genes (44): AGRN PHETA1 ZNF317 BLOC1S2 ZNF524 TMEM126B ZNF441 HS2ST1 ELMOD3 SHISA5 ZNF706 RDH10 NR3C1 GRIPAP1 ZFP14 ZNF687 ZNF385A TNK2 SMARCA2 PARP12 TMOD2 RDX RNF10 PGS1 TMEM63A NXF1 NDUFB4 MAGED2 SIGLEC14 SPTBN2 CNPY2 RPL26L1 ZNF26 CDKN3 SLF2 MCF2L GALNT7 ATP1B3 CHEK1 CTNNAL1 FCRL1 CREG1 PAQR6 DEPDC1

Column: srep02327-s1.pdf-35-ZDHHC12
Caption: Supplementary InformationSupplementary Information
Genes (45): ZFAND4 RBKS PAN2 PIAS2 ABRAXAS1 SUPT3H KCTD7 RETSAT NOL7 RNF146 IFT54 GPSM3 PARP15 CEP126 HERC4 TNRC6C LRCH1 STX16 GARRE1 THNSL2 LSM1 GIGYF1 MANBAL DDX1 ORMDL2 MTERF4 MRPS11 YIPF1 DPM3 SIDT2 ACAP2 RSRP1 RNF125 TAGAP NAGA NUP88 ZNF736 LRRC1 FASTKD2 KLHL24 RAI1 ATP5F1B PLAGL1 SCN4A SP4

Column: srep02327-s1.pdf-36-GAS6
Caption: Supplementary InformationSupplementary Information
Genes (7): NCBP3 TMEM71 STK24 ZNF557 CAND1 SPECC1L C1R

Column: srep02327-s1.pdf-36-C12orf44
Caption: Supplementary InformationSupplementary Information
Genes (7): OGFRL1 SP140L AKAP10 DUSP22 CLCN7 BMP6 NXF1

Column: srep02327-s1.pdf-37-IL27RA
Caption: Supplementary InformationSupplementary Information
Genes (20): PILRB BTN2A2 PYGB NECAP2 NNT GPSM3 SP1 TGFBR2 ZNF592 TMX1 SLC75A1 ITCH RAF1 GPR65 DVL1 RHOG YPEL1 TRIM22 SDE2 AHDC1

Column: srep02327-s1.pdf-37-ATP5G3
Caption: Supplementary InformationSupplementary Information
Genes (21): CMTM3 ZBTB10 SLC23A2 TNFRSF10D SLC6A6 DYNLT3 BACE2 FANCG WSCD2 UTP3 COLGALT1 CLPB BTG1 GCNT2 COX7A2L SLC25A15 GAMT RPAIN ZNF770 LRRK2 NOXA1

Column: srep02327-s1.pdf-38-LSM5
Caption: Supplementary InformationSupplementary Information
Genes (47): SLC30A7 MARF1 RAP1GAP2 ARHGAP42 NRBP1 NBPF1 SMAD4 ABHD5 PLEKHH3 CRELD2 APOL2 VPS13C PGBD2 PSMB6 DGKA PRAG1 RNF220 UNK ATP11B NDUFAB1 EEIG2 BUD23 TESK2 PPCDC USF2 CEP120 STX16 AP1G2 NTAN1 RWDD1 COTL1 RBMS1 RWDD2A KRABD2 ITGB1 SRM SPN TRAF4 SUMF1 TSPYL2 MBD4 SLC12A7 SETDB1 ABRACL ATP5F1B ANKLE2 SEC23A

Column: srep02327-s1.pdf-38-NDUFB6
Caption: Supplementary InformationSupplementary Information
Genes (49): SNX1 VPS41 GSTT1 HBS1L PAPOLG POLR3D NDUFB11 ANKRA2 IQCB1 COMMD1 TBL1X MAP3K8 SLC25A37 EZH1 APOL3 UQCC4 R3HDM2 DENR PXDC1 EIF5A ADAP2 ABCA1 C19orf38 PDK3 USP13 NEDD4L NFYB FOXP4 OXLD1 ALG3 ECI2 CEP192 GAB3 ARFGEF3 UGDH USP44 LRRC61 ACSL3 ORAI3 RINT1 PIK3C2A PRMT1 GAS7 TSLIG3B ADCY7 CLK2 F2R NUP35 EPHX1

Column: srep02327-s1.pdf-39-EDF1
Caption: Supplementary InformationSupplementary Information
Genes (8): BCLAF3 HYI GPRASP1 NDUFB2 IL6R CAPRIN2 ZBTB14 PPFIBP1

Column: srep02327-s1.pdf-39-MPHOSPH8
Caption: Supplementary InformationSupplementary Information
Genes (7): IL21R ATP5IF1 UBE2L6 MAP3K20 TLR4 YIPF6 KRABD3

Column: srep02327-s1.pdf-40-ZC3H6
Caption: Supplementary InformationSupplementary Information
Genes (73): SRF RSRP1 RHBDD3 ARB2A TBC1D13 SYVN1 CENPT VDAC3 IL4R TCF20 INO80 SNX2 GCH1 SPTLC2 UNKL DSN1 MLKL CPLANE1 LRRFIP1 ATP13A1 PPM1K KLF7 FLACC1 MFSD2A DIAPH3 PPRC1 TRIM62 SCAMP4 CLIC4 MAEA NDUFB11 KPNA5 KIF19 GPBP1L1 CCNT2 PLEKHA1 SERPINB1 ACVR1B NT5E ARMH1 SRSF7 PUDP IKBIP SUFU MT1X BLCAP SESTD1 TUBB6 SRCAP MX2 PNKP GPAA1 TSPYL4 APC C12orf75 ZNF318 C11orf21 UFSP2 APC2 SLC8B1 RTL6 SEMA4F PIP4P1 ARMCX2 ADAM8 ADAM10 TLR6 MRNIP FAM117B YTHDF3 UBE2Z EXOC1 DNAJC15

Column: srep02327-s1.pdf-40-TTC27
Caption: Supplementary InformationSupplementary Information
Genes (54): EXOC4 NETO2 HYI FAM3C USP45 PSMB6 IRS1 RCOR3 IQCE LSM3 PTBP2 ZFP82 CDKL1 EXOSC6 NICOL1 TMEM185B NRDC CDKN1A PLEKHG2 ZNF589 CYB561D1 CEP162 CCDC85B SLC9A9 UACA PLK3 AP1S3 RAB12 DENND4C SLX4IP ZNF154 ATM DIDO1 CLMN NOTCH1 RORA SIPA1 ZNF217 NDUFS5 CRIM1 ATP5MC1 NCR3 MS4A14 VAMP4 POLR3C STRBP LDAF1 GPBP1L1 TSC22D1 ZNF766 FAM20B CD6 ODF2 HEXD

Column: srep02327-s1.pdf-1562-LUC7L
Caption: Supplementary InformationSupplementary Information
Genes (41): CAPN15 PRKCH ZNF623 PIGH FAM234A RTL8A RPA3 TBCB METAP2 GNG3 ECD RAB8B ZNF250 ZNF35 CUL7 RALGAPA1 ZNF672 ROGDI CORO2A HELB AGPAT2 UBE2C TDRD7 PPWD1 ZNF609 PLCG1 MAFB GUCA1B VANGL1 FBXO2 CKAP5 TESPA1 SLC22A23 BCCIP UBQLN2 NMRK1 PARP9 DNAJC6 TSEN15 ZNF468 CKS1B

Column: srep02327-s1.pdf-1612-IGLL1
Caption: Supplementary InformationSupplementary Information
Genes (84): QPCTL CALU NANS IFI27L1 RCBTB2 SEMA4A LMAN2 CHST12 DNAJC3 HDLBP ATXN1 DDOST TST TMED9 RPN2 CALR TENT5C YIF1B MAGED1 SEC61G NUGGC UAP1 SLC1A4 CLPTM1L CDR2 TP73 BAK1 IDH2 KDELR2 TXN GLMP MCC DCAF12 NUCB2 C1GALT1C1 ALDH1L2 KCNK6 MGLL DNAJB11 NT5DC2 CNKSR1 MYO1D PRDM1 CD320 PYCR1 CD27 PHGDH DENND6B NOMO1 HID1 GMPPB STT3B SLC7A5 HM13 JCHAIN LIME1 SEL1L MANEA LRRC59 SEC61A1 DENND1B SEC24D SPATS2 SLC35B1 RGCC GAPDH APOL1 TMEM258 SELENOS SLC31A1 TMEM208 PLOD1 ERLEC1 BMAL2 GLCCI1 IL6R HSPA13 DCPS SSR3 TRIB1 RGS16 RPN1 DNAJC1 JSRP1

Column: srep02327-s1.pdf-1612-CUTA
Caption: Supplementary InformationSupplementary Information
Genes (79): TENT5C FKBP2 SLC52A2 DENND1B DAD1 FNDC3B ERGIC3 HERPUD1 DNAJB9 HSP90B1 IFI27L1 ERLEC1 ELL DDOST FTSJ1 FCRLA DIPK1A DERL2 IGF1 HEXB IL6R HNRNPDL BPNT2 GMPPA GFPT1 GMPPB ERGIC2 FCER2 GUSB ERP44 GAPT ERO1A FBH1 GAS6 GANAB NIBAN3 GGA2 FCRL2 ERC1 DCPS HM13 FOXP1 ERAP1 HDLBP GNAS GPAA1 DNAJC3 GLCCI1 FKBP11 HVCN1 DENND5B HHEX ELL2 EAF2 HSPA13 DERL3 IDH2 IFNAR2 GLRX FMNL3 IFNAR1 GGH EDEM2 DYRK2 GALNT2 GLG1 DERL1 IFI35 EIF5A FUCA2 IDE JCHAIN GORASP2 DAP DNAJC1 GSTP1 EDF1 DNASE2 GABBR1

Column: srep02327-s1.pdf-1613-IRF8
Caption: Supplementary InformationSupplementary Information
Genes (83): PIK3C2B MTHFD2 KIF13B NEU1 NCOA3 PSMC2 KRTCAP2 ITPR1 PARP15 MBNL2 MCEE WASHC4 NDUFA13 LRRK2 LDLRAP1 TMT1A MGAT2 PLAGL1 MANEA NDUFA1 MAN1A1 MTDH KDELR1 PDIA4 ITM2C MANF OFD1 L3MBTL3 PLEKHF2 LMAN2 OST4 LRPAP1 KCNN3 NUS1 NET1 PRDM15 NDUFS5 PIGK MAGEH1 LMAN1 NUP88 MLEC PRDX4 DENND11 PRRC1 MEI1 MAN2A1 MARF1 P4HB ISG20 NUP160 PRDX5 MS4A1 JUP PDXK NT5DC2 LAX1 MGAT1 NDUFB8 MAGED1 PDIA5 OS9 KMO PGRMC2 PDIA6 KDELR2 PSMD7 PLEKHA2 PREB PDK1 MAGT1 MZB1 LRRC59 PRDM1 PINK1 NUCB2 MAP2K6 PPIB LY86 PSMB6 PIK3CD PDE7A NANS

Column: srep02327-s1.pdf-1614-SRP54
Caption: Supplementary InformationSupplementary Information
Genes (82): NDUFS5 MEI1 ATP2A2 PDXK PSMC2 PSMA5 RAB1A CNPY2 MAGT1 COX5A MESD SSR2 MAGEH1 TOP1 COMMD4 GOT1 COX8A USO1 RAPGEF2 FOXRED1 BSG DERL1 CASP10 YIPF5 INPP4A TNFRSF13B UBA5 GORASP2 NDUFB7 DAD1 PIGT EIF4G1 SSR4 B4GALT2 TMED1 YIF1A TXNDC15 UGGT1 ROMO1 EDEM1 BCKDK NDUFB6 MRPL51 SEC23B CLN6 MAPK6 DENND5B COX6B1 ATP5F1A GSTP1 GMPPA SCARB2 ITFG1 ZDHHC12 GALNT2 MTFP1 VCP ITGB7 SLC35A2 NUCB1 UQCRH DERL3 PDIA3 GLRX CTSD CHCHD2 OST4 TM9SF2 SLC33A1 ARSB LAP3 SPCS2 B3GNT9 SELENOK AARS1 COMMD1 ALG3 PHPT1 COPG1 FBH1 SLC39A9 MPC1

Column: srep02327-s1.pdf-1614-PSMD8
Caption: Supplementary InformationSupplementary Information
Genes (84): SF3B5 RAP1GDS1 SEMA4A SEC13 ROMO1 SND1 TET3 SRP68 PTGS1 TMED2 TAF12 SEL1L3 SLC38A10 STT3B SGK1 SMC6 RBM47 RAPGEF2 SEC23B SSR4 SDF2L1 SEC31A SEC24A TMEM184B SELENOT SELL SAR1B RRBP1 PSMD9 SNX22 SLC1A4 RPS27L SLC31A1 SEC61B SUMF2 SERP1 SMAD3 SELENOS SEC14L1 STK17A RPS6KB2 SPCS3 SELENOK SEL1L SLAMF7 RASGRP2 SDF4 SURF4 SEC11C SPCS1 STT3A SRPRB SRM SRP54 TM9SF3 SPATS2 SP110 RABAC1 SATB1 SLC35B1 TMC8 SCAF4 TM9SF1 SSR2 SCARB2 TMED5 TMCO1 ST6GALNAC4 RIMKLB TMED10 TM9SF2 SLC44A1 TMEM147 TMED7 SEC61A1 SLC7A1 SSR3 SRPRA RHBDD3 RPN2 TMED3 SLC33A1 SESTD1 TMEM208

Column: srep02327-s1.pdf-1615-SLC38A10
Caption: Supplementary InformationSupplementary Information
Genes (84): ATP5IF1 KIF13B KIF21A SDF4 PRMT2IP MBNL2 SELENOT YARS1 GPAA1 CREB3L2 PABPC4 TARS1 ADA2 IFNAR2 SEL1L3 PSMD8 ALG9 IER3IP1 TUFM ERAP1 EIF2S2 ERP44 BUD23 GLB1 DERL2 RHBDD3 MCEE CITED2 CLTC TMED7 PSMA2 LSM3 LDLRAP1 BPNT2 CREB3 CDV3 NUS1 MAP2K6 UFD1 ATF6 SF3B5 DNASE2 OS9 EPRS1 UGDH DSTN FH FTSJ1 NDUFV2 DNAJB9 PSMB3 SLC52A2 MPST ARFGAP3 CNP GSTZ1 EAF2 YIPF1 GNAS SPTSSA CPEB4 ATP5MC1 ELL GMDS SERP1 MTX1 COPA NDUFAB1 SLC7A1 MGAT1 MRPS18A RPS19BP1 NDUFA13 MRPS33 TMEM147 SLC1A5 KEAP1 PSMD9 PSMA6 TMCO1 HERPUD1 PRDX5 ALDH18A1 COX7A2

Column: srep02327-s1.pdf-1615-TMEM214
Caption: Supplementary InformationSupplementary Information
Genes (38): BUD23 ZBP1 TMEM70 TRIB1 UGGT1 TMEM59 ZCCHC2 UAP1 XBP1 TNFRSF10B ZBTB18 TXNDC15 WFS1 UBA5 USO1 TRAM1 TMEM39A TXNDC5 ZFP36L1 TTC39C TXN TXNDC11 TSPAN33 WDFY4 TOP1 WIPI1 ZSCAN18 TRIO TNFRSF17 ZNF83 YIPF5 ZNF107 TRAM2 UFD1 UBE2J1 ZNF318 ZNF320 TPST2

Column: srep02327-s1.pdf-1616-IBTK
Caption: Supplementary InformationSupplementary Information
Genes (84): SRSF9 PIGK CERK DAP SDHA PRDM15 EDF1 CUTA ERC1 PSMC3 RPS6KB2 CHST15 POMP SUMF2 NDUFA1 NCOA3 ARF1 CIAO2B SLC3A2 ST8SIA4 ARHGAP18 CLPB RFC1 PI4K2B PRRC1 PRMT5 GUK1 TMEM39A R3HCC1 ISG20 KRTCAP2 CCDC117 ASPHD2 ATP5F1C PSMB1 ARL1 PDK1 CINP POLDIP2 ATP5F1B SEC31A ANAPC5 GOLPH3 SRP68 TM9SF3 ERH GSPT1 ERO1A SLC10A7 SLC30A5 CCDC47 FDX1 PINK1 TXNDC12 ERGIC3 UQCRC1 IFI35 PSMD7 SLC7A11 GLG1 SNF8 SLC35C1 RPL36AL ZMPSTE24 SNRPG GUSB TMEM70 LRRC8C SLC35B2 TMED5 ARMCX3 MBTPS2 DNAJC7 ATP6V0B NDUFB8 ATP5MF TMEM165 TMEM59 CD99L2 DECR1 ATP6AP1 RPS27L HAX1 ERP29

Column: srep02327-s1.pdf-1617-RAP1GDS1
Caption: Supplementary InformationSupplementary Information
Genes (82): PTGS1 GGT7 NIBAN3 APOBEC3C PTBP2 B2M BACH2 PLEKHG1 TET3 MS4A1 TNFRSF10B KCNIP2 HLA-DMB ZBTB18 JUP ABLIM1 HHEX CAMK2D BAG1 SEPTIN10 PLEKHA1 ATF4 CHD3 PDE7A SERF2 LTAP1 ARHGAP17 PSME1 GAPT DDX60L EIF5A FMNL3 DENND11 TTC24 SATB1 JADE2 RIPOR1 SNX22 CYP2U1 BANK1 VAV3 CD22 MOB1B ZMAT1 BIRC3 AFF3 RBM3 CR2 TAF12 TTC39C HVCN1 ARCN1 CCDC69 SESTD1 PATJ TBL2 ZFP36L1 SAMD4A RIMKLB EIF3J SEC11A ABCA1 GABBR1 FOXP1 CDC14A ATAD2B SLAMF1 CCDC191 IFNAR1 GRK3 LY86 YKT6 TMT1A DDX1 L3MBTL3 HLA-DOB ZNF318 LRRK2 LCN10 TMOD2 MRPL3 PGRMC2

Column: srep02327-s1.pdf-1619-SP110
Caption: Supplementary InformationSupplementary Information
Genes (71): CEP135 ZNF418 RALGPS2 PBX2 RSBN1 USPL1 NUP160 ZNF512 NXF1 VAMP4 RSRP1 CLMN ATG12 CDCA7L FAM111A SERPINB9 MBTD1 HGSNAT PAN2 FCHSD2 NR2C2 TAF4 TIA1 KRI1 TRMT13 MBNL3 SNX1 HERC4 TMC8 IKBKB CD19 ZBED5 PAN3 ASB1 PRDM2 ZBTB24 PCF11 MARF1 ZNF783 CEP295 ZNF493 NAA25 HLA-DRB1 HNRNPDL NUFIP2 CARMIL2 TLR6 ZSWIM7 WASHC4 TRIO ZNF821 FHIP2B RNF146 RYK CBFA2T2 CHML ZC3H12D RERE HERC3 KCTD7 ITSN2 PCMTD2 HDAC1 MSL3 SMC6 GGA2 WDR11 PLXNA3 PHKA2 MPHOSPH8 SMAD4

Column: srep02327-s1.pdf-1621-Unnamed_1
Caption: Supplementary InformationSupplementary Information
Genes (113): TLR8 HLA-DPB1 LRRC25 TYROBP SERPINA1 ATP6V1B2 HLA-DPA1 ARAP1 TNFRSF1B CTSS TPP1 CTSZ CYBB SPI1 TTYH3 SECTM1 S100A6 KCTD12 EFHD2 ANXA5 CPVL PSAP LYST CD14 HLA-DRB1 CSF1R MEGF9 PGD GNS ZYX DMXL2 PLXNB2 LYN CPPED1 IRAK3 CD93 PLBD1 TLR2 JAML TKT NFAM1 SLC7A7 FGR CFP MYD88 SULF2 ASAH1 LILRB1 AP1S2 FGL2 TMEM176B TGFBI LILRB2 IFI30 LIPA FTH1 THEMIS2 MSN FCN1 VIM DPYD CD74 GABARAP EMILIN2 RXRA VCAN CX3CR1 APLP2 MS4A6A GAS7 GRN STX11 MS4A7 ADA2 ITGB2 CD68 HCK VSIR FTL TYMP NCF2 MPEG1 PPT1 CTSD AIF1 SAMHD1 HLA-DRB5 LCP1 MYOF LTA4H TLR4 HLA-DRA CD300E ITGAM HK3 AOAH S100A9 NOTCH2 COTL1 LYZ SPTLC2 ACTB MYO1F S100A4 DUSP6 CST3 PIK3AP1 TNFAIP2 CD36 RASSF2 CTSB LRP1 IL17RA

Column: srep02327-s1.pdf-1621-eigen_1
Caption: Supplementary InformationSupplementary Information
Genes (108): RPS12 IL7R RPS27A PDIA4 RPL37A ITM2C CYFIP2 SLC38A1 RPS20 TPT1 LDHB CDC42SE2 XBP1 RPS25 FCMR LBH RPS14 CYLD RPL24 RPL32 RPS8 RPLP2 SBF1 CHD3 JCHAIN EVL SRSF5 HSP90B1 ARHGEF1 SPTAN1 DDX17 ZAP70 NUP210 RPL27A ABLIM1 RPL27 ST6GAL1 OGT MLLT6 EEIG1 RPL18 RPS15A TMC8 RPS5 RPL5 ITGB7 CD6 RPL34 CTC1 EEF1G RPS23 ETS1 RPL10A SEL1L3 RPLP0 RPL3 CHD2 PGGHG LCK RORA RPS18 ATP8B2 CYTH1 LEF1 RPS16 RPL35A RPL7A RPS13 ADD3 RPL38 RBL2 IGLL5 SUN2 CLEC2D PBXIP1 RPS21 ANXA6 SPTBN1 RPS4X ESYT1 PIM1 DGKA RPS6 ACAP1 TLE5 TMEM63A IL2RG BCL2 ITK ATP2A3 PIK3IP1 RASGRP2 RPS19 RPL30 TCF7 CDC25B RPL13A ARL4C RPS3 UBE2J1 EDEM1 RPL31 SPOCK2 PLCG1 RPS29 RPL37 CD3E RPL14

Column: srep02327-s1.pdf-1621-Unnamed_2
Caption: Supplementary InformationSupplementary Information
Genes (105): OAS3 VCAN SEL1L3 RPS3 TMED9 TPT1 VCP AOAH OAS2 SERPINA1 IRAK3 CD68 RPS23 PDIA4 HLA-DRB1 LMAN1 SCARB2 SEC24D ANXA5 IGLL5 LDHB LRRC59 TNFSF13B HSP90B1 SSR3 TRAM1 ELL2 SEL1L SUB1 CTSS STT3A PIM2 FTL OAS1 ERLEC1 LCP1 MZB1 SECTM1 FGL2 MPEG1 STT3B STX11 IFI16 JAK2 GRN HLA-DPA1 TENT5C FCN1 SND1 RPN2 IRF4 CD74 RPL37A CPVL IFI30 CTSB DUSP6 ADA2 ACTB CD38 MAN1A1 UBE2J1 P4HB CYBB POU2AF1 RPL6 RPL30 RPS4X HSPA5 SPCS3 CLPTM1L PPIB FBH1 CD300E TNFRSF17 CASP1 RPL5 GLCCI1 GABARAP MYDGF HYOU1 CTSH HLA-DRA RPLP0 MSN TYMP EDEM1 TP53INP1 XBP1 LYZ DPYD ITGB7 DDOST SAMHD1 ATP6V1B2 JCHAIN DNAJB11 ITM2C PSAP TXNDC11 ZBTB38 SSR2 SEC61A1 RPN1 SLC44A1

Column: srep02327-s1.pdf-1621-eigen_1_1
Caption: Supplementary InformationSupplementary Information
Genes (106): CDR2 RPL10A RPL24 RPS14 MAGED1 TCF3 PSIP1 RPL30 RPL31 LRRN3 BDH1 EEF1D TRAT1 LDHB RPS20 LBH ITM2A PLEKHG4 CD3E RPL34 ITK RPS6 HIVEP2 ACSL6 FCGBP RPS29 RPL9 NR3C2 DNAJB2 PRAG1 CD8B SLC2A4RG USP53 TTC39C FCMR IL7R RPL3 DIMT1 NUCB2 STK17A LSR ASNSD1 RPS5 RPS23 PDE3B TAF1D TXNIP PIK3IP1 RTL10 CTSF TRABD2A LIMK2 NELL2 RPS21 TRAF1 GPRASP1 TESPA1 NPM1 UBASH3A EPHA4 RPL32 DUSP16 RPS27A CACNA1I CD28 LEF1 RPL5 RPL27A PPP1R2 KDM3A NRCAM RPS15A KCNN4 ETS1 RPL29 RPS12 TSPYL2 TOMM7 RPL37 HAUS5 DOCK9 HABP4 RPL27 PLCD1 TCF7 LY9 RPS18 CFAP36 EPHX2 CEP68 PBXIP1 ITPKB DPH5 RPS3 LDLRAP1 RETREG1 RPL13A AQP3 ATP6V0E2 APBB1 PHF1 FOXP1 EEIG1 RPS7 PRORP RPL38

Column: srep02327-s1.pdf-1621-Unnamed_3
Caption: Supplementary InformationSupplementary Information
Genes (110): AKAP9 BST1 SNX10 MACF1 CD300LB SLC37A2 C9orf72 AKAP13 FGD4 ATM USP34 FTL P2RY13 GRK3 DAPK1 MAVS S100A6 ACTB TMEM170B SPTLC2 SCPEP1 TAOK1 WASHC4 KMT2A HELZ SEC31A SRGAP2 ANTXR2 FKBP15 TLR2 AGFG1 KCTD12 LNPEP IRAK3 SMG1 DMXL2 UBR4 SIRPB2 SNX2 CYBB HOOK3 SLC7A7 PHIP FGL2 TET3 CORO1C IFNGR1 CD14 CFP CD86 VCAN LYZ KDM7A TMEM167A CCR2 ASH1L MPEG1 SPCS3 GAS7 CTSS MFSD1 DICER1 HERC1 LRP1 ATP11A RIC1 FCN1 MLXIP TIMP2 RP2 SCARB2 TGFBI TNS3 SERPINA1 NLRP12 LRRFIP1 SETD7 OGFRL1 MYCBP2 TFEC KMT2C VPS13C AHNAK TLR4 BAZ2A GLIPR1 CPVL APLP2 CREG1 SLC24A4 SRRM2 TYROBP ANO6 ANXA5 AIF1 PIKFYVE SULF2 ZMIZ1 FES GNB4 TBC1D9 CD300E CLEC12A FAR1 BNIP3L NAIP ZEB2 C3AR1 BACH1 DNAJC13

Column: srep02327-s1.pdf-1621-eigen_1_3
Caption: Supplementary InformationSupplementary Information
Genes (110): RAB8B MBNL1 ZC3HAV1 PAPOLA EIF4B CDC42 PTP4A2 CDC50A HNRNPK GNA13 PDIA3 CD164 GZMA RPL5 ETS1 RAD21 CD47 TOP2B RPL26 RBM3 TXNIP CYRIB ELF1 PPP2R5C CALM2 CSDE1 ARL6IP5 EPS15 KTN1 CANX ADD3 SARAF IDS BCLAF1 B2M PIP4K2A TTC3 ATRX CMPK1 GNPTAB SET ARPC3 TASOR SPCS3 YWHAZ XRCC5 CALM1 STK17B PJA2 CDC42SE2 TC2N CAST SRSF5 ACTR2 ZDHHC20 YWHAB JAK1 MATR3 CDV3 ARL4C PDS5A ADAM10 NAP1L1 RPS24 DEK RESF1 CGGBP1 PTGES3 FAM107B SYNCRIP GNG2 CNOT6L KLRD1 KIF5B ARPC2 RPS6 SH3BGRL NUCLEOLIN TRAM1 RPS6KA3 ITM2B MAPK1 IFI16 ACTR3 RPL30 SLC38A1 SLAMF6 RPL24 MYL12A PTBP3 TMPO MYBL1 ATP6AP2 ATP11B HSP90B1 TMED10 RPS13 SERP1 RPL15 ARAP2 STAG2 PTPRC CAPZA1 ID2 PUM2 DDX3X UHMK1 TMEM123 RPL35A DDX6

Column: srep02327-s1.pdf-1621-Unnamed_7
Caption: Supplementary InformationSupplementary Information
Genes (112): CD300E ATXN2L TSPO GAA ANPEP IQSEC1 NIBAN2 HK3 NUMA1 TNFRSF14 TYK2 CD4 PITPNM1 TCIRG1 LIMD2 FERMT3 STXBP2 HLA-F MVP PPP1R9B MICAL1 UBA1 SLC38A10 ARHGDIA PTPN6 MYO1F TNFAIP2 PKM INPPL1 CSF1R FTL SH3BP2 MAN2C1 GRK2 STAB1 DPP7 SLC12A9 MAPK8IP3 HLA-C FLII SLC12A7 TNK2 TTYH3 PRAM1 ARHGAP45 ARHGEF11 OGDH ZYX LTB AP2A1 IL17RA PLXNB2 RPL29 SLC43A2 SNRNP70 ARHGAP4 DOK3 ALDOA POLR2A TNRC18 GNB2 UBXN11 FLNA FMNL1 LSP1 LRP1 FCN1 MYO1G ABCA7 POU2F2 KIAA0930 SH3TC1 ZBTB7B CAPG RNPEP PFKL STAT6 CTSD GRINA LRCH4 TKT PLEC DENND4B INTS1 MYO9B SRCAP PIEZO1 PNPLA6 CORO1A RNH1 ARHGAP27 ADGRE2 PLXND1 TPCN1 PLD3 EDC4 ABR ITGB2 APOBR CCDC88B ATP11A GSTP1 CYBA ZMIZ2 CIITA RIPOR1 MAN2B1 CST3 CPSF1 GRN ARAP1 CLCN7

Column: srep02327-s1.pdf-1621-eigen_2_2
Caption: Supplementary InformationSupplementary Information
Genes (111): PAPOLA SAMD3 SAMD9 SP100 RPS24 LBR PRKCH PRKACB JAK1 XBP1 ZBTB44 MYBL1 PTPRC CGGBP1 TMED10 PLCL2 CALM1 B2M IFI16 CYRIB PCF11 TXNIP TMEM123 TRAM1 RPL35A PTBP3 KLRB1 RPL5 RPS25 SARAF ITM2B MBNL1 YWHAQ CD2 IL2RG OPTN DDX6 TGFBR3 RAB8B SRSF5 STAG2 MATR3 RPL26 GZMA PDCD4 PYHIN1 NUCKS1 GPR65 RPL24 FGFBP2 GNA13 KLRD1 NUCLEOLIN ETS1 SH2D1B SET ACTR2 CD164 PUM2 GNG2 ARL6IP5 ARAP2 STOM PTP4A2 RPS6 LSM14A MAPK1 KLRF1 CNOT6L FAM107B ACTR3 YWHAZ STK17A ARL4C YWHAB UHMK1 UBE2D3 TOP2B MYL12A SLC38A1 SLAMF6 RBM3 GZMH DDX3X RESF1 ZC3HAV1 IDS RAD21 ARPC2 CD47 STAT4 PIP4K2A NFATC3 IL18RAP HOPX TC2N ID2 CDC42SE2 PPP2R5C CDV3 ADD3 HSPA5 HNRNPK CDC42 RPL30 HECA DEK HSP90B1 MEX3C CANX GNPTAB

Column: srep02327-s1.pdf-1621-Unnamed_8
Caption: Supplementary InformationSupplementary Information
Genes (112): CTDSP1 SRCAP TGFBR3 ZNF710 SAMD3 NHERF1 ADGRE2 MAEA WDR81 STAB1 HLA-C SETD1B SLC38A10 ADAM10 HK3 ATP11A IL18RAP CORO1A LRP10 ITGB2 TYK2 PLXND1 PSD4 GPR65 MYBL1 TCIRG1 CSF1R GZMA ADAM8 INPPL1 SLC43A2 PTK2B CTSD APOBEC3G ARHGAP4 TNFAIP2 PIEZO1 SH3BP2 MYO9B ANPEP APOBR PSMB10 CYBA FMNL1 TNRC18 ARAP2 DENND4B CST3 ARHGAP27 HLA-F NOTCH1 FCN1 GNPTAB ACTN4 WAS UPF1 PPP6R1 ITM2B PTPN6 IL17RA S1PR4 ARL4C PHRF1 ZMIZ2 ARAP1 TSC2 PLXNB2 PLCB2 SETDB1 LRP1 MBNL1 B2M MEX3C PTPRC CSNK1G2 AKNA GRN MVP BCL3 PIK3CD ULK1 RNF44 CD300E POLR2A GZMH FLNA RESF1 FERMT3 DOK3 IFI16 MYO1G FURIN SAMD9 MYO1F KIF21B CIITA LSP1 FGFBP2 LFNG IQSEC1 EFHD2 ARHGEF3 UNC13D CCDC88B NCOR2 ABTB1 PLEC UHMK1 GRK2 RAB1B ARHGAP45 KLRD1

Column: srep02327-s1.pdf-1621-eigen_3
Caption: Supplementary InformationSupplementary Information
Genes (109): CCSER2 BTF3 RPL36AL IL2RG JAK1 PDS5A CCT8 API5 SYNCRIP CDC42 HSP90B1 HNRNPK SENP6 CGGBP1 TXNIP CBFB RPL30 TMPO SET MATR3 LTB HNRNPR CAPZA1 UGP2 GSPT1 SRSF8 TOMM20 HMGN4 UBE2D3 NDFIP1 RBMX RPS24 RPL29 C11orf58 TAX1BP1 PLCL2 SH3KBP1 SARAF RPL5 LDHA ACTR3 PTP4A2 HSPA5 ZC3HAV1 IGBP1 SRSF5 STK17A RPL35A TTC3 AGFG1 KTN1 HECA PTPN11 FAM107B MYL12B RPL22 SLC38A1 PDCD4 EIF3M NUCLEOLIN UBA2 TOP2B CALM1 ST13 NAP1L1 PAPOLA PRKACB UBE2D2 RPS13 RPS25 RPL23A YWHAZ GLUD1 EID1 LSM14A CD4 TMED10 HNRNPD ETS1 GTF3A RPL15 XRCC5 NXPE3 TBL1XR1 CSDE1 CANX PPP4R3A PPP1CC YWHAB RPL24 AZIN1 TASOR EIF4B BCL2 PCF11 CDV3 IARS2 RPS6 CMPK1 RPL6 TAB2 RPL26 TMEM123 BCLAF1 LIMD2 CDC42SE2 RPS6KA3 ADD3 EIF5B

Column: srep02327-s1.pdf-1621-Unnamed_9
Caption: Supplementary InformationSupplementary Information
Genes (113): LTA4H LGALS9 TTYH3 THEMIS2 SULF2 TLR8 MFSD1 PTAFR IRAK3 GRN LYZ KCTD12 FGR PLXNB2 FCN1 FGL2 PLBD1 TLR4 ITGAM LILRA5 SERPINA1 TYMP CFP DMXL2 CPVL IFI30 CTSD DPYD NPC2 IFNGR1 PGD NFAM1 CTNNA1 CX3CR1 CTSA CYP1B1 LILRB1 CASP1 RASSF4 PARP14 CD36 ZNF385A AOAH LYN CD163 TLR2 ZFAND5 GNS CD300E CCR1 NAGA LRP1 PIK3AP1 HCK CAPG SLC7A7 NAGK RNF130 LILRA3 CST3 MPEG1 APLP2 PTPRE SLC11A1 ZEB2 VSIR FCER1G CD14 COTL1 C3AR1 CTSS SECTM1 DPYSL2 EMILIN2 STAB1 SPI1 CYBB CSF1R TGFBI WARS1 DUSP6 TNFRSF1B MYD88 TNFAIP2 PLXND1 GPX1 YWHAG CD68 KIAA0513 RXRA QKI DOK2 PTPN12 VCAN GSTP1 GASK1B PECAM1 AIF1 SAT1 ANPEP S100A8 ITGB2 TYROBP SCPEP1 CTSB LILRA1 MS4A6A ANXA2 PSAP GAS7 SH3BP2 CD93 TIMP2

Column: srep02327-s1.pdf-1621-eigen_2_3
Caption: Supplementary InformationSupplementary Information
Genes (108): AOAH SLC7A7 CD93 SPI1 P2RX7 LRP1 CD68 FCER1G RELT LTA4H ATP6AP1 MSL3 P2RX1 AIF1 CYRIA LGALS3 PDIA4 EDEM1 PTPRE CSF1R SAT1 PLXNB2 ANPEP LYN TLR8 WARS1 GRK3 GRN CX3CR1 CPVL MS4A6A CD38 TTN GNS DOK3 CYBB PIK3AP1 DUSP6 TLR2 CKAP4 APAF1 CD14 DENND5B VPS13A C9orf72 ITPR3 MPP1 ZNF710 SEL1L3 COBLL1 CD163 MAFB VCAN TSPO C3AR1 FKBP1A SLC7A6 PLXND1 CEBPA LGALS9 LYZ TNFAIP2 MPEG1 CTNNA1 FGR NAGA ANXA2 STAB1 IFNGR1 CASP1 PARP14 PSAP IFI30 ZFAND5 GPX1 GRAMD4 DMXL2 ZEB2 YWHAE FGD2 SLC38A1 LILRB1 TYMP GASK1B PTPN12 KCTD12 JAK2 FGL2 CD63 IGLL5 MFSD1 QKI CD36 SLC11A1 CTSS ARHGAP31 CLEC12A RASSF4 YWHAG HCK FGD4 IRAK3 SH3BP2 SLC43A3 TFEC KLF4 S100A8 CD300E
